Source: Rummagene, which extracts columns of genes from supplementary tables. Genes are given as human symbols even where the study used another organism, and not in the table's order.

Genes (10): IL6, DLGAP1, TNFAIP3, NEDD9, HDAC9, CYP1A1, SNAPC1, MAFF, ATF3, CXCL2
Column: 1471-2407-10-34.nxml--Name1
Caption: lines. A comparison of the expression profiles in the Onconase-treated and untreated cells revealed **1**  ORGs Up-regulated 3-fold or GreaterDLGAP1CYP1A1ATF3CXCL2IL-24IL-6TNFAIP3PTGS2 (COX 2)DDIT3 (GADD153)MAFFHDAC9NEDD9SNAPC1

Paper: PMC2829496
